Paper: PMC7751352
Gene lists read by software from the paper's tables and supplementary files (Rummagene). Names were converted to human gene symbols, whatever the organism studied; row order is not kept.

Column: ol-21-02-12365.nxml--mRNA-ID
Caption: were successfully matched though StarBase verification. The results of this analysis are shown in **Table III**  Targeting associations of lncRNA-miRNA-mRNAFOSPIK3CACCND3ZMAT3PPM1DPIK3R3SESN1GADD45GSESN2CDKN1AFASTP53MAPK1IGFBP3TUBA1AIKBKBGADD45ASTEAP3MAP2K2AKT1TNFRSF1AJUNIKBKGMDM2CTSFAKT2
Genes (26): AKT1, AKT2, CCND3, CDKN1A, CTSF, FAS, FOS, GADD45A, GADD45G, IGFBP3, IKBKB, IKBKG, JUN, MAP2K2, MAPK1, MDM2, PIK3CA, PIK3R3, PPM1D, SESN1, SESN2, STEAP3, TNFRSF1A, TP53, TUBA1A, ZMAT3
